Paper: PMC8188704
Gene lists read by software from the paper's tables and supplementary files (Rummagene). Names were converted to human gene symbols, whatever the organism studied; row order is not kept.

Column: fmolb-08-626328.nxml--TF_genes
Caption: expressed TF genes (BARX1, DLX4, PITX1, ZNF80, VSX1, and RFX8) significantly predicted poor OS (**Table 1**)  Multivariate Cox regression analysis for the six transcription factors’ expression levels in the TCGA KIRC cohortBARX1DLX4PITX1ZNF80VSX1RFX8
Genes (6): BARX1, DLX4, PITX1, RFX8, VSX1, ZNF80

Column: DataSheet1.docx-0-Primer_name
Caption: Click here for additional data file
Genes (7): BARX1, DLX4, DMRT2, FOXI2, GAPDH, PRDM14, RFX8
